Paper: PMC12807736
Gene lists read by software from the paper's tables and supplementary files (Rummagene). Names were converted to human gene symbols, whatever the organism studied; row order is not kept.

Column: gkaf1039.nxml-Table_1-Gene_Homo_sapiens
Genes (20): ANKRD36 ANKRD36C ATM BIRC6 BLTP1 DNAH14 DST DYNC2H1 HERC1 MACF1 MDN1 MYCBP2 NEB PRKDC RYR2 SYNE1 SYNE2 TTN USP34 UTRN
